Paper: PMC12582717
Source: Rummagene, which extracts columns of genes from supplementary tables. Genes are given as human symbols even where the study used another organism, and not in the table's order.

Column: medi-104-e45375-s001.xls-Supplementary_Table_3-Common_name
Genes (410): ABCB1, ABCB11, ABCC1, ABCG2, ABHD6, ABL1, ACACB, ACE, ACHE, ACLY, ACP1, ADORA1, ADORA2A, ADORA3, ADRA1A, ADRA1B, ADRA1D, ADRA2A, ADRA2B, ADRA2C, ADRB2, AHR, AKR1A1, AKR1B1, AKR1B10, AKR1C1, AKR1C2, AKR1C3, AKR1C4, AKT1, ALDH2, ALK, ALOX12, ALOX15, ALOX5, AMY1A, APP, AR, ARG1, ATP12A, ATP1A1, AURKB, AVPR1A, AVPR2, AXL, BACE1, BAD, BCHE, BCL2, BCL2L1, BIRC5, CA1, CA12, CA13, CA14, CA2, CA3, CA4, CA5A, CA5B, CA6, CA7, CA9, CACNA2D1, CAMK2B, CBR1, CCKBR, CCR1, CCR6, CD38, CDC25A, CDC45, CDK1, CDK2, CDK4, CDK6, CES1, CES2, CFTR, CHEK1, CHRM2, CHRM3, CHRNA7, CNOT7, CPA1, CPA3, CPB2, CSNK2A1, CXCR1, CXCR3, CYP11B1, CYP11B2, CYP17A1, CYP19A1, CYP1B1, CYP26A1, CYP26B1, CYP2A6, CYP2C19, CYP2D6, CYP3A4, CYP51A1, DAO, DAPK1, DDO, DGAT1, DHCR7, DHFR, DHODH, DNM1, DRD1, DRD2, DRD3, DRD4, DYRK1A, EGFR, EGLN1, EGLN2, EGLN3, ENPP2, EPHB4, EPHX1, EPHX2, ERCC5, ERN1, ESR1, ESR2, ESRRA, ESRRB, EZR, F10, F2, FAAH, FABP1, FABP2, FABP3, FABP4, FABP5, FDFT1, FEN1, FFAR1, FFAR4, FGF1, FGF2, FLT3, FOLH1, FTO, FUCA1, FYN, G6PD, GABBR1, GABRR1, GC, GCG, GCGR, GLO1, GLRA1, GLRA2, GPBAR1, GPR35, GRK6, GRM5, GSK3B, GSTK1, HAAO, HAO1, HCAR2, HCK, HCRTR1, HCRTR2, HDAC1, HDAC2, HDAC3, HIF1A, HIF1AN, HMGCR, HNF4A, HPSE, HSD11B1, HSD11B2, HSD17B1, HSD17B2, HSD17B3, HSP90AA1, HSP90AB1, HTR1B, HTR2A, HTR2B, HTR2C, HTR6, ICMT, IDO1, IGF1R, IKBKB, IKBKE, IL2, IMPDH2, INSR, JAK2, KCNA3, KCNA5, KCNH2, KCNMA1, KDM2A, KDM3A, KDM4A, KDM4C, KDM4D, KDM4E, KDM5A, KDM5B, KDM5C, KDM6B, KDR, KIF11, KIT, KLK5, KLK7, LCK, LGALS3, LGALS4, LGALS7, LGALS8, LGALS9, LIG1, LPAR1, LPAR3, LRRK2, LTA4H, MAG, MAOA, MAOB, MAPK3, MAPT, MCHR1, MCL1, MDH2, MDM2, MDM4, MET, METAP1, MGAM, MGLL, MIF, MLNR, MLYCD, MMP12, MMP13, MMP2, MMP3, MMP9, MPG, MPO, MYLK, NEK2, NEK6, NMUR2, NOS1, NOS2, NOS3, NOX4, NPC1L1, NQO2, NR0B2, NR1H2, NR1H3, NR1H4, NR1I3, NR3C1, NR3C2, NUAK1, OPRD1, OPRK1, OPRM1, P4HA1, P4HTM, PARP1, PDE4A, PDE4B, PDE4C, PDE4D, PDE5A, PEPD, PFKFB3, PGR, PHF8, PI4KB, PIK3CG, PIK3R1, PIM1, PIM2, PIM3, PKN1, PLA2G1B, PLA2G4A, PLG, PLK1, POLB, PON1, PPARA, PPARD, PPARG, PPM1A, PREP, PRKACA, PRKCA, PRKCB, PRKCD, PRKCE, PRKCG, PRKCH, PRKCQ, PRKCZ, PTAFR, PTGDR, PTGDR2, PTGER1, PTGER2, PTGER3, PTGER4, PTGES, PTGFR, PTGIR, PTGS1, PTGS2, PTK2, PTK6, PTPN1, PTPN11, PTPN2, PTPN6, PTPRC, PTPRF, PTPRS, PYGL, RAF1, RARA, RARB, RARG, RBP4, RNPEP, RORA, RORC, RPS6KA3, RXRA, RXRB, RXRG, RYR1, S1PR1, S1PR3, SCD, SELP, SERPINA6, SERPINE1, SGK1, SHBG, SHH, SIGMAR1, SIRT2, SIRT3, SLC16A1, SLC22A12, SLC22A6, SLC29A1, SLC5A1, SLC5A2, SLC5A4, SLC6A1, SLC6A11, SLC6A12, SLC6A13, SLC6A2, SLC6A3, SLC6A4, SMO, SQLE, SRC, SRD5A2, SREBF2, SSTR1, SSTR2, SSTR3, SSTR4, SSTR5, STAT3, STS, SYK, TACR1, TBXA2R, TBXAS1, TDP1, TERT, TLR4, TLR9, TNF, TNKS, TNKS2, TOP1, TOP2A, TP53, TRPV1, TTR, TYK2, TYR, UGT2B7, USP1, VCP, VDR, VEGFA, XDH

Column: medi-104-e45375-s001.xls-Supplementary_Table_5-Tag
Genes (1495): AASS, ABCA2, ABCA4, ABCC4, ABCD2, ABCF2, ABHD8, ABI3BP, ACACB, ACKR1, ACKR2, ACO2, ACR, ACSM1, ACVR1B, ACVRL1, ADA2, ADAM15, ADAM17, ADAM28, ADAMDEC1, ADAMTS1, ADAMTS6, ADAMTS7, ADAMTS9, ADCY1, ADCYAP1R1, ADGRB1, ADGRD2, ADM, ADM2, ADPRH, ADRA2A, ADRB3, AFAP1, AGA, AGAP4, AGRP, AGTR2, AIDA, AIM2, AIRE, AKAP9, AKR1B10, AKT2, ALCAM, ALDH1A2, ALDH5A1, ALK, ALOX15, ALPG, ALPK1, ALPK3, ALX4, AMACR, AMDHD2, AMN, AMOT, AMPD1, ANGPTL4, ANKMY2, ANKRD11, ANKRD36B, ANO1, ANOS1, ANXA13, AP1S1, AP3B2, AP3D1, APBA2, APEH, APOB, APOBEC3C, APOD, AR, ARC, AREG, ARFGEF2, ARHGAP1, ARHGAP25, ARHGAP44, ARHGEF38, ARID5A, ARMH3, ARR3, ARSD, ARTN, ASF1A, ASPH, ASPM, ASPN, ATF3, ATF6B, ATG16L1, ATN1, ATP1B2, ATP6V1B1, ATP8B1, ATP8B3, ATP8B4, ATXN2L, AURKA, AURKB, AVPR1A, AVPR2, B3GALNT1, B3GALT4, B4GALT1, B9D1, BAGE, BANK1, BARD1, BBC3, BBS9, BCL11A, BCL2L1, BCL6, BCLAF1, BEGAIN, BET1L, BHLHE40, BHLHE41, BICD1, BICRA, BIRC3, BLNK, BLVRA, BMAL1, BMAL2, BMP2, BORCS6, BRD4, BRF1, BSCL2, BST2, BTBD18, BTBD7, BTG2, BTN2A2, BTN3A2, BTN3A3, BTRC, C10orf95, C14orf132, C17orf75, C1GALT1C1, C1QTNF3, C1orf159, C2CD2L, C2orf72, C6orf15, C9orf153, CA12, CA4, CA5A, CACNA1B, CACNB1, CACNG5, CADM1, CADM3, CALCB, CALD1, CAMK2A, CAPG, CAPN15, CARD10, CASP5, CATSPER2, CBLB, CBR3, CBX8, CCDC170, CCDC198, CCDC47, CCDC87, CCDC88C, CCL18, CCL19, CCL25, CCL5, CCN1, CCN4, CCN6, CCNA2, CCNB1, CCND1, CCNK, CCNL1, CCNL2, CCNT1, CCR2, CCR3, CCR5, CCT8L2, CCZ1B, CD160, CD19, CD2, CD247, CD27, CD300A, CD37, CD38, CD3D, CD3E, CD48, CD52, CD72, CD79A, CD79B, CD84, CD96, CDADC1, CDC20, CDC25C, CDC42BPA, CDC42EP2, CDC42SE2, CDC45, CDCP1, CDH1, CDH11, CDH13, CDK11B, CDK13, CDK5, CDKN1A, CDKN2B, CDKN2D, CDS1, CDV3, CEACAM21, CEBPD, CEBPZ, CEL, CELA2B, CELF1, CELF3, CEND1, CEP170B, CETN1, CFB, CFHR1, CHD4, CHD5, CHD7, CHGA, CHIA, CHKA, CHRNB1, CHRNB2, CHRNE, CIAO1, CITED1, CKAP2, CLCF1, CLCNKB, CLDN18, CLDN3, CLEC4A, CLIC2, CLIC3, CLIC4, CLN5, CLUH, CNKSR1, CNPY4, CNTN2, COA7, COG7, COL14A1, COL6A1, COL8A1, COLEC11, COLQ, COMMD8, COPA, COPE, COQ8B, CORO1A, CORO1B, COXFA4L2, CPA1, CPSF4, CR1, CRACR2B, CRELD2, CRIPTO, CRTAM, CRYBA2, CRYBG1, CRYM, CSAD, CSF1, CSF1R, CSF2, CSN3, CSNK1D, CSNK1G2, CSPP1, CSRNP3, CST6, CTNNA2, CTNNB1, CTRC, CTSC, CX3CR1, CXCL10, CXCL11, CXCL13, CXCL2, CXCL3, CXCL9, CXCR6, CXXC4, CYBA, CYFIP2, CYP11B2, CYP1A2, CYP27A1, CYP2A13, CYP2D6, CYP2W1, CYP4F12, CYTH3, DAB1, DAPK3, DBP, DCAF16, DCAF4, DCAF7, DCAKD, DCLRE1A, DCLRE1B, DDA1, DDB2, DDR2, DDX17, DDX31, DDX3X, DDX3Y, DDX43, DDX51, DDX6, DDX60, DEFA1, DENND1B, DEPDC1, DESI2, DGKD, DGKH, DGKI, DHX34, DHX9, DIAPH1, DICER1, DIO1, DIP2A, DIPK1A, DKK2, DLC1, DLGAP5, DLK2, DMP1, DMPK, DMWD, DNAJC10, DNAJC17, DNAJC28, DNAJC3, DNMT3A, DOCK10, DOCK2, DOCK6, DOHH, DPF1, DPT, DPYS, DPYSL3, DRAM1, DRC4, DRD1, DRP2, DSG3, DTL, DUSP1, DUSP4, DUSP8, DUSP9, DYM, DYNC2I1, DYRK3, DYRK4, E2F3, E2F8, EAF2, EBF2, EBLN2, ECE1, ECE2, EDC3, EDNRB, EDRF1, EEF1A1, EFCC1, EFNA4, EFNB2, EGR1, EHMT1, EIF1AY, EIF4G1, EIF5A2, ELAVL3, EMC9, ENO1, ENO2, ENO3, ENOSF1, ENTPD1, ENTPD2, EPN1, EPN3, EPOR, EPS15L1, EPYC, ERAP2, EREG, ERF, ERICH1, ERVMER34-1, ESF1, ESPN, ETV4, ETV5, EVI2B, EVL, EXTL3, EYA2, EZR, F12, FADS3, FAM110D, FAM120A, FAM131B, FAM204A, FANCF, FAP, FAR2, FARSA, FASN, FAT2, FBXW12, FCGBP, FCGR1A, FCGR2B, FCGR2C, FCMR, FDXR, FER, FEZF2, FGD6, FGF21, FGF23, FGF9, FGFR1, FKBP11, FKBP5, FKBP6, FLRT2, FLRT3, FLT3LG, FN1, FNDC11, FNDC4, FOLR1, FOSB, FOSL1, FOSL2, FOXC2, FOXO3B, FOXO4, FRMD4A, FSCN2, FURIN, FUS, FUT2, FUT7, FUT8, FZD1, FZD2, GABARAPL1, GABRD, GABRE, GADD45B, GALR1, GAN, GAP43, GAS2, GATA1, GATAD1, GATM, GBA3, GBP1, GCNT3, GDAP1L1, GDF10, GDF15, GDNF, GET1, GFAP, GFRA3, GGH, GGTLC2, GHSR, GIMAP1, GIMAP4, GIMAP6, GINS2, GINS4, GJA5, GJA8, GJB1, GJB4, GLI1, GLRA3, GLRX3, GLYR1, GM2A, GMIP, GNA13, GNAO1, GNL3L, GNRH2, GOLIM4, GOLPH3L, GP9, GPR132, GPR18, GPR19, GPR4, GPRC5A, GPX3, GRAP2, GRB10, GREM1, GRIA1, GRIN2C, GRIP1, GRK1, GRK2, GRM1, GRM3, GRM7, GSTT4, GSTZ1, GTF2IRD2B, GTPBP1, GTPBP4, GUCA1B, GUCY1B1, GZMA, GZMB, GZMH, GZMK, GZMM, H1-10, H2BC15, H3C2, H4C9, HAO2, HAS1, HAS2, HAUS2, HAUS4, HBD, HBE1, HDAC11, HDAC6, HDAC7, HEMK1, HEMK2, HERC6, HES1, HESX1, HIF3A, HIP1, HIPK2, HIPK3, HIVEP3, HKDC1, HLA-DMB, HLA-DOB, HLA-DPA1, HLA-DQB1, HLA-DQB2, HMMR, HMOX1, HNMT, HNRNPH1, HNRNPU, HNRNPUL2, HOXA1, HOXC4, HOXD11, HP1BP3, HPCA, HRH2, HRH3, HRK, HS6ST1, HSD11B2, HSD17B3, HSF4, HSP90B1, HSPB6, HTR1B, HTR2B, HTR7, IBA57, ICAM4, IDH2, IER2, IER3, IFI27, IFIT1, IFIT3, IFNA8, IFT70A, IGF1R, IGF2BP3, IGFALS, IGFBP5, IGK, IGLL5, IL10RA, IL13, IL13RA2, IL17RB, IL1R1, IL20RA, IL21, IL21R, IL23A, IL27RA, IL2RG, IL32, IL36R, IL3RA, IL6, IL6R, IL6ST, IL7, ILRUN, INA, INCENP, ING4, INHBA, INHBB, INKA2, INO80B, INPP4A, INSIG2, INSL6, IPO8, IQSEC2, IRAG2, IRAK3, IRF2BP1, IRGQ, IRS2, IRX4, ITFG1, ITFG2, ITGA1, ITGA4, ITGA5, ITGA7, ITGB2, ITGB4, ITK, ITM2C, ITPR3, JCHAIN, JMJD6, JUN, JUNB, JUND, KAZN, KBTBD4, KCNC2, KCNC4, KCND2, KCNF1, KCNH1, KCNIP2, KCNJ4, KCNK15, KCNK2, KCNK3, KCNK7, KCNMB1, KCNMB3, KCNN4, KCNQ2, KCNQ4, KCTD20, KDELR3, KDM4D, KDM5D, KDM6B, KDM7A, KERA, KIAA1614, KIF11, KIF13A, KIFC3, KIR2DS3, KIR3DL2, KIR3DS1, KISS1, KITLG, KLF13, KLF4, KLF6, KLF9, KLHDC2, KLHL24, KLHL25, KLHL28, KLHL36, KLK12, KLK2, KLK8, KLRC3, KLRD1, KMO, KMT2A, KMT2B, KMT5A, KNL1, KPTN, KREMEN2, KRT1, KRT32, KRTAP5-8, LAG3, LAMP3, LAP3, LARS1, LAX1, LCAT, LCK, LCOR, LDB3, LDLR, LETM1, LGALS2, LGALS7, LGALSL, LHB, LIF, LILRA5, LILRB5, LMAN1L, LOX, LOXL1, LOXL2, LPAR6, LPP, LRCH1, LRIF1, LRP1, LRP6, LRRC15, LRRC3, LSM14B, LSR, LSS, LTA4H, LTBP2, LTBP4, LYPD3, MACF1, MAD2L1, MAFF, MAFG, MAFK, MAG, MAGEA9, MAGEB1, MAGI1, MAML3, MAN2A1, MANEA, MAP2K7, MAP4K1, MAPK11, MAPK14, MAPK8, MAPK8IP1, MAPK8IP2, MAPKBP1, MARK2, MAT2A, MATK, MATN1, MATN4, MCF2L, MCL1, MCM10, MCM2, MCM3AP, MCM5, MDFI, MED25, MELK, MELTF, MEPE, MGAM, MINDY2, MIS18BP1, MISP, MKNK2, MLC1, MLLT1, MLLT10, MLNR, MMACHC, MMP1, MMP11, MMP14, MN1, MORN1, MPV17, MPZ, MREG, MS4A1, MSX1, MSX2, MT4, MTCL2, MTHFR, MTMR10, MTMR3, MTNAP1, MTSS1, MTTP, MTUS2, MUC13, MUC3B, MUC6, MVD, MVK, MX1, MXD1, MXRA5, MYBL1, MYBL2, MYC, MYH13, MYH14, MYO9B, MYOG, MZB1, MZF1, NAA15, NAB2, NADK, NAGK, NALF2, NAMPT, NAV2, NCF1, NCOR2, NCR2, NDC80, NDRG2, NDUFA7, NEFM, NEK4, NEU3, NEUROD1, NEUROG3, NF1, NFAT5, NFIC, NFIL3, NFIX, NFKBIE, NID1, NID2, NKAIN1, NKG7, NKTR, NLGN4X, NLGN4Y, NLRP3, NMUR1, NOD2, NOTCH2NLA, NOX4, NPAS2, NPBWR2, NPIPB15, NPIPB3, NPR1, NPRL2, NPTX2, NPVF, NR0B2, NR2F6, NR4A1, NR4A2, NR4A3, NR5A1, NRGN, NTRK2, NTSR1, NUDT1, NUDT11, NUMA1, NUP188, NVL, NXF2, OAS2, OLFM1, OLFML1, OLFML2B, OR10C1, OR10H2, OR1E1, OR2J3, OR7A10, ORM1, OSBPL10, OSGIN1, OSM, OSMR, OTC, OTUB2, OTUD4, OVGP1, OVOL3, P2RX3, P2RX5, P2RX6, P4HA2, PABPN1, PACS1, PACSIN3, PADI1, PAK4, PAQR4, PARD3, PARL, PAWR, PBOV1, PCDH1, PCDH12, PCDH9, PCDHB12, PCDHB6, PCDHGA10, PCDHGA3, PCDHGC3, PCNX1, PCYT1B, PDCD1LG2, PDCD6, PDE1B, PDE4A, PDE4B, PDE6A, PDE6B, PDE6D, PDE8A, PDGFA, PDK1, PDK3, PDLIM4, PDLIM5, PDZK1IP1, PER1, PEX2, PFKFB1, PFKFB3, PGBD5, PGF, PGGT1B, PGLYRP1, PGM5, PHACTR1, PHF3, PHKA1, PHLDA1, PIK3R1, PIM2, PINLYP, PIP5K1A, PKD2L2, PKIA, PLA1A, PLA2G2D, PLA2G4C, PLAAT2, PLAAT4, PLAC1, PLAG1, PLCG2, PLEC, PLEK2, PLEKHA1, PLEKHA2, PLEKHH3, PLG, PLIN2, PLPPR3, PLXDC2, PLXNB1, PNMT, PNOC, PNPLA2, PNRC1, PODNL1, POFUT2, POLB, POLG, POLR1B, POM121, POU2AF1, POU4F3, PPFIA1, PPIG, PPM1E, PPP1R15A, PPP1R16B, PPP1R37, PPP5C, PPRC1, PPT2, PRAMEF11, PRDM2, PRELID3A, PRKAB2, PRKACB, PRKAR2A, PRKCB, PRKCZ, PRODH2, PROP1, PRPH, PRR11, PRR16, PRR4, PRRC2C, PRRG2, PRRG3, PRRX2, PSD, PSG2, PSIP1, PSMB10, PSMB8, PSMB9, PTGDR2, PTGER4, PTGS2, PTMS, PTN, PTP4A3, PTPN12, PTPN22, PTPN7, PTPRC, PTPRF, PTPRS, PTPRU, PTTG1, PUDP, PURA, PURG, PUS1, PVR, PWP2, R3HCC1L, RAB3D, RAB40AL, RAD51, RAD51AP1, RAD52, RAP2B, RAPGEF1, RASA3, RASSF8, RBBP9, RBFOX2, RBMY1A1, RBPJL, RBX1, RCAN3, RCC1, RCVRN, RECQL4, REPS1, RERE, RETN, REXO5, RFTN1, RFX4, RFX5, RGCC, RGR, RGS12, RGS16, RGS6, RHOB, RHOBTB3, RHOH, RIMS1, RIMS2, RIN3, RMI1, RNASET2, RND1, RNF122, RNF170, RNF186, RNF208, RNFT2, ROBO4, ROPN1B, ROR2, RPA3, RPA4, RPE65, RPL10, RPL35A, RPL37A, RPL3L, RPS4Y1, RRAS, RRBP1, RRM2, RRP12, RRS1, RTN1, RTP4, RUFY2, RYR1, RYR3, SAC3D1, SAFB, SAG, SAMD14, SAMD4B, SAMD9, SARDH, SAYSD1, SCAF11, SCAF4, SCARB2, SCD5, SCEL, SCN2B, SCNN1D, SCRN3, SCRT1, SCUBE3, SCYL2, SDC1, SEC31B, SEC63, SEL1L3, SEMA3D, SEMA3F, SEMA4C, SEMA4D, SEMA6C, SEMA6D, SENP3, SENP7, SERGEF, SERHL2, SERPINB5, SERPIND1, SERPINE2, SETD1A, SEZ6L2, SFI1, SFRP5, SFSWAP, SFT2D2, SGK1, SGPP1, SH2D1A, SH2D3A, SH3PXD2A, SHCBP1, SHMT1, SIGLEC1, SIK1, SIK2, SIL1, SIRPG, SIT1, SKAP1, SKAP2, SLAMF1, SLAMF8, SLC12A4, SLC16A7, SLC19A2, SLC19A3, SLC1A5, SLC23A2, SLC24A3, SLC25A31, SLC25A36, SLC25A37, SLC25A40, SLC26A1, SLC28A2, SLC29A3, SLC2A14, SLC2A4, SLC35F5, SLC38A3, SLC39A8, SLC5A3, SLC6A11, SLC6A6, SLC6A8, SLC7A8, SLC9A5, SLC9D1, SLCO2B1, SMAD9, SMCO4, SMG1, SMG7, SMN1, SMPD2, SMPDL3A, SNAI1, SNCB, SNPH, SNX10, SOCS2, SOCS3, SORBS1, SOS2, SOX2, SOX3, SOX4, SOX5, SP1, SPAG4, SPAG9, SPDEF, SPDYE2, SPIN1, SPINK4, SPINT2, SPRED2, SPRR3, SPRY1, SPSB1, SPTBN1, SPTBN4, SRC, SRD5A1, SRD5A2, SRPK3, SRPX2, SRRM2, SRRT, SRSF11, SSR4, SSTR3, SSX2B, ST18, ST6GAL1, ST8SIA1, ST8SIA3, STARD5, STEAP1, STEAP4, STMN1, STMN4, STN1, SUB1, SUN1, SYNCRIP, SYNGR2, SYT2, TACR3, TAF15, TAF1C, TAOK1, TAOK2, TAP1, TAPBPL, TAS2R13, TBC1D19, TBC1D2B, TBC1D9, TBKBP1, TBL1X, TCF25, TCHH, TCIM, TCTA, TDO2, TEF, TEKT2, TENT2, TFAP2B, TFR2, TGM2, THAP1, THAP9, THBD, THRAP3, THYN1, TIMP3, TIPARP, TKT, TLE6, TLR3, TLR7, TLR8, TM6SF1, TM6SF2, TMCC2, TMED2, TMEM106C, TMEM121, TMEM156, TMEM176A, TMEM259, TMEM51, TMEM59L, TMOD2, TMSB4Y, TNFAIP8, TNFRSF10B, TNFRSF10C, TNFRSF17, TNFSF10, TNFSF11, TNFSF12, TNFSF13, TNFSF4, TNIP3, TNK2, TNKS, TNKS2, TNS2, TOB2, TOE1, TOM1L2, TOMM40, TOP2A, TOP3B, TOP6BL, TOX, TPD52, TPPP, TPSD1, TPX2, TRA2A, TRAF3IP3, TRAF4, TRAM1, TRAT1, TREML2, TREX1, TRH, TRHR, TRIB2, TRIM15, TRIM17, TRIM22, TRIM25, TRIM34, TRIM36, TRIM46, TRMO, TRPM1, TRPV6, TSKU, TSR1, TTC21B, TTC39A, TTLL1, TTLL3, TTLL7, TUBA4B, TUBB2A, TUBGCP2, TWF1, TWNK, TXNDC15, TYMS, U2AF2, UBAC1, UBD, UBE2L6, UCN, UCP2, UGCG, UGT2B17, UGT2B4, ULBP2, UNC45A, UPP1, USP34, USP36, USP9Y, UTF1, UTRN, UTS2, VAMP8, VARS1, VAV2, VCX2, VEGFA, VEGFD, VOPP1, VPREB3, VSX1, VTN, VWA5A, WASL, WDFY3, WDR43, WDR46, WDR59, WFDC1, WNK1, WNT1, WNT5A, WNT5B, WSB1, WWC2, XBP1, XCL1, XRCC2, XYLT2, YBX3, ZBED8, ZBTB16, ZBTB38, ZBTB7C, ZC3H7B, ZC4H2, ZCCHC14, ZDHHC11, ZDHHC4, ZFAND6, ZFP36, ZFP36L1, ZFP36L2, ZFP64, ZFP69B, ZKSCAN4, ZNF10, ZNF141, ZNF155, ZNF160, ZNF215, ZNF24, ZNF324, ZNF331, ZNF362, ZNF471, ZNF529, ZNF550, ZNF562, ZNF587, ZNF611, ZNF667, ZNF668, ZNF669, ZNF671, ZNF696, ZNF721, ZNF747, ZNF76, ZNF804A, ZNF814, ZNF821, ZNRF4, ZWILCH, ZXDC

Column: medi-104-e45375-s001.xls-Supplementary_Table_7-31_common_elements
Genes (31): ALK, ALOX15, AR, BCL2L1, CD38, CYP11B2, CYP2D6, DRD1, EZR, HSD11B2, IGF1R, KDM6B, LTA4H, MGAM, NOX4, PDE4A, PDE4B, PFKFB3, PIK3R1, PLG, PRKCZ, PTGDR2, PTGER4, PTGS2, PTPRC, PTPRS, RYR1, SRC, SSTR3, TNKS, VEGFA

Column: medi-104-e45375-s001.xls-Supplementary_Table_7-Unnamed_5
Genes (20): ALK, ALOX15, AR, BCL2L1, CD38, DRD1, EZR, IGF1R, LTA4H, NOX4, PDE4B, PIK3R1, PLG, PRKCZ, PTGDR2, PTGER4, PTGS2, PTPRC, RYR1, SRC
